Paper: PMC6690254
Gene lists read by software from the paper's tables and supplementary files (Rummagene). Names were converted to human gene symbols, whatever the organism studied; row order is not kept.

Column: genetics-05-01-063.nxml--Eukaryotes
Caption: of which are common to the three enzymes (Rpb5, Rpb6, Rpb8, Rpb10, Rpb12; see **Table 1**)  RNA pol common subunit compositionRNA pol I, II, IIIRPB5RPB6RPB8RPB10RPB12
Genes (5): POLR2K, POLR2L, POLR2H, POLR2E, POLR2F
